Paper: PMC9870684
Gene lists read by software from the paper's tables and supplementary files (Rummagene). Names were converted to human gene symbols, whatever the organism studied; row order is not kept.

Column: 9942880.f1.docx-3-Protein_name
Caption: Figure S1 represents the statistical diagram of migrating cells and the wound healing area. Figure S2 represents the apoptosis proportion of HLECs treated with TNF-α and MALAT1 siRNAs. Figure S3 shows the predicted binding sites between MALAT1 and miR-26a-5p. Figure S4 shows the predicted binding sites between miR-26a-5p and TET1. Table S1 lists the sequence information of MALAT1 siRNAs. Table S2 lists the sequence information of miR-26a-5p mimics and inhibitors. Table S3 shows the primers used for real-time qPCR. Table S4 shows the antibodies used for the Western blot  Click here for additional data file
Genes (5): GAPDH, IL6, MMP2, SNAI2, TET1
